Paper: PMC9495165
Source: Rummagene, which extracts columns of genes from supplementary tables. Genes are given as human symbols even where the study used another organism, and not in the table's order.

Column: animals-12-02310.nxml--Farms
Caption: for the aadB and aac(3) IV genes responsible for aminoglycoside resistance (Figure 1 and **Table 1**)  Distribution of investigated ARGs in conventional and antibiotic-free flocksC1C2C3C4AF1AF2AF3AF4
Genes (5): AFF1, C2, C3, C4A, EFNA5
